Gene lists read by software from the paper's tables and supplementary files (Rummagene). Names were converted to human gene symbols, whatever the organism studied; row order is not kept.

Genes (37): TSEN15 DLD SYT14 BRD2 PSORS1C2 CD40 HLA-DRB1 MORF4L1 CFB ZC2HC1C SCN5A TMED10 SDHAF4 ACYP1 RIT2 ADAMTS2 CCHCR1 ADAM19 POU5F1 ZNF827 KCNH2 SCG3 PLCE1 NCALD NFKBIL1 NRXN3 ATP13A2 CCNE1 ARPIN GPR35 HLA-DQB1 ARL17A HLA-DRA THEM4 SYT4 ACSM6 SIRT3
Column: mmc1.docx-1-GENCODE_id
Caption: Multimedia component 1

Genes (35): CARMIL1 SYT4 TIMM23B GPR35 ZNF827 BET1L NFKBIL1 ATP13A2 MORF4L1 LRP1B SLC26A3 CCDC170 NUBPL POU5F1 MCCD1 ACYP1 TSEN15 TMED10 SIRT3 HLA-DQB1 HLA-C MAFF SDHB MTA2 SCG3 KCNJ2 NLRP6 CFB ADAMTS2 HLA-DRB5 ADAM19 KCNH2 AP3S2 SHROOM3 HLA-DQA2
Column: mmc1.docx-1-GENCODE_name
Caption: Multimedia component 1

Genes (34): ZNF521 HLA-C SHROOM3 NLRP6 NCAM2 NT5C2 KCNJ2 TIMM23B ADH1B RIC8A HLA-DRB5 NAV2 MICA LRP1B SLC26A3 BET1L CDH2 CCDC170 PECR HLA-B BNC2 SDHB SCTR NUBPL MAFF HIKESHI EML6 CARMIL1 MTA2 LST1 MCCD1 PMFBP1 AP3S2 HLA-DQA2
Column: mmc1.docx-1-Missense
Caption: Multimedia component 1

Genes (35): MREG NOS1AP API5 PLA2G6 PMFBP1 MTA2 RIC8A MICB HIKESHI ABCB11 PECR TNF ADH1B CDH2 NSF CNNM2 CYP2C8 NKX3-1 ZNF521 AS3MT GAB1 BNC2 CIMAP1A ARHGAP24 COLGALT2 HLA-B SCTR G6PC2 EML6 NCAM2 MICA LST1 NAV2 NT5C2 NEK9
Column: mmc1.docx-1-cis_eQTL
Caption: Multimedia component 1

Genes (36): CYP2C8 NEU1 CIMAP1A RAB3GAP1 COLGALT2 MCPH1 PLA2G6 MTA2 MICB NEK9 PKD2L1 CYP2C9 TRIM38 HSPA1L NKX3-1 TMEM184B EDNRA NOC3L NSF HLA-DQB2 MREG TCF19 KBTBD8 TNF API5 ABCB11 DNAH5 BORCS7 NOS1AP CNNM2 G6PC2 POLR1H AS3MT GAB1 ARHGAP24 SVIL
Column: mmc1.docx-1-PPI
Caption: Multimedia component 1

Genes (34): RAB3GAP1 CFAP221 NBPF3 EDNRA TRIM38 NOC3L MTA2 NEU1 MCPH1 NCR3 ZNF354C TMEM184B HSPA1L HLA-DOA BORCS7 TLL1 KBTBD8 SVIL POLR1H LAMA5 CLIC4 CYP2C9 POPDC1 CPM PDLIM1 HLA-DQB2 SLC44A4 PKD2L1 DNAH5 ADH7 TCF19 DCSTAMP DENND2A STIM2
Column: mmc1.docx-1-KEGG
Caption: Multimedia component 1

Genes (33): PDLIM1 TXNL4B CPM EHMT2 WNT3 MTA2 SLC44A4 REV3L DCSTAMP YDJC HLA-DOA ACOXL POPDC1 SRRM1 DENND2A TLL1 PRDM1 CYP2C19 NCKAP5 HSPA1A UTS2B NBPF3 LAMA5 ADH7 STEAP1B ZNF354C HLA-DPA1 NCR3 STIM2 CLIC4 ARPIN-AP3S2 MYH6 EPHA5
Column: mmc1.docx-1-PID
Caption: Multimedia component 1

Genes (37): ACOXL CYP2C19 ARPIN-AP3S2 SPC25 SLC22A1 UBE2L3 HLA-DQA1 EHMT2 PBX2 STEAP1B HSPA1A HLA-DPA1 MTA2 MYH6 SPATS2L UBASH3A HNF1B DENND3 TXNL4B NCOA5 CAV1 YDJC PRDM1 REV3L NOTCH4 EPHA5 PCNX1 BAIAP2L1 HLA-DPB1 KITLG LRIG1 UTS2B WNT3 NCKAP5 RNF39 DHX38 SRRM1
Column: mmc1.docx-1-Total_score
Caption: Multimedia component 1

Genes (37): THEM4 SPC25 NCALD ARL17A SDHAF4 CAV1 RNF39 RIT2 MTA2 DLD LRIG1 PCNX1 CCHCR1 SLC22A1 ZC2HC1C ACSM6 PLCE1 KITLG NOTCH4 UBASH3A SPATS2L NRXN3 NCOA5 SYT14 BRD2 BAIAP2L1 HLA-DRB1 PBX2 HLA-DRA DENND3 HLA-DPB1 DHX38 HLA-DQA1 PSORS1C2 CCNE1 UBE2L3 SCN5A
Column: mmc1.docx-1-ENSG00000101017
Caption: Multimedia component 1

Paper: PMC9271961
